Gene lists read by software from the paper's tables and supplementary files (Rummagene). Names were converted to human gene symbols, whatever the organism studied; row order is not kept.

Genes (5): COL3A1 DNMT1 DNMT3A COL1A1 DNMT3B
Column: animals-13-01212.nxml--Gene

Paper: PMC10093662
